Paper: PMC7018718
Gene lists read by software from the paper's tables and supplementary files (Rummagene). Names were converted to human gene symbols, whatever the organism studied; row order is not kept.

Column: 41598_2020_59340_MOESM1_ESM.xlsx-Decreased-MCF10A-M231-MCF7-overlap-down
Genes (89): ALG3, AMD1, ARHGEF10L, ARHGEF2, ASB7, ATP2B1, BCL3, BEND3, BHLHE40, BOLA2B, CCNE1, CDC25A, CDC42EP2, CDCA7, CHD1, DDR1, DHODH, DUSP4, DUSP5, ECE2, EGR1, ENC1, ETV5, EXOSC4, FAM89A, FJX1, GRPR, HES1, HIVEP1, HK2, ID1, IL4R, ING5, IRF2BP2, JUN, JUNB, KLF13, L3MBTL3, LFNG, MARS2, MGA, MIDN, MTSS1, MYB, MYC, NOC3L, NOP2, NUDCD1, NXT1, P2RY2, PAK1IP1, PER2, PGP, PHLDA1, PITPNC1, PMEPA1, POLR3E, PPAN, PPRC1, PRMT6, PRR3, PUS1, RCL1, RGS3, RRS1, SERTAD4, SETD6, SINHCAF, SLC20A1, SMAD7, SPRED1, SPRED2, SPRY4, TADA2A, TEAD4, TIAM1, TIFA, TIGD5, TMEM201, TNFRSF12A, TOE1, TOP1, TRIB1, TRIM35, TTLL11, URB2, ZNF239, ZNF485, ZNF783

Column: 41598_2020_59340_MOESM1_ESM.xlsx-Decreased-M231-MCF7-overlap-down
Genes (57): ABTB2, ALG13, ANKRD1, ANKRD23, BIK, BMP2K, BMPER, CCNE2, CD163, CEMIP, CHAF1A, COMMD5, DNAAF19, EPHA2, ERI1, ERN1, FICD, FZD1, GJB2, GPR137C, HARBI1, HAS2, HASPIN, ID3, KCMF1, LCMT2, LHX4, MAP3K5, METTL2B, MPHOSPH10, MTFR2, MYO5B, NECTIN1, NEURL4, NFKBIZ, NKX3-1, NLK, NOM1, PACRG, PCBP4, PPM1A, PPP1R15B, PRKCD, PTPRE, RASD1, RHOB, RIMKLB, SGK1, SH3RF1, SMAD3, SMAD6, SOCS4, SRSF3, TMEM138, TRIM36, WNT7B, ZNF205

Column: 41598_2020_59340_MOESM1_ESM.xlsx-Decreased-MCF10A-MCF7-overlap-down
Genes (156): ACBD5, ADSS1, AHCTF1, AKAP1, ALDH1B1, ANKRD16, ARK2C, ASB13, ATP2A1, ATRIP, BAZ1A, BCL11B, BCL2, BRIX1, BRWD1, BYSL, CARD10, CASQ2, CCND1, CD59, CDC25B, CDKN2B, CLCF1, CNOT6L, CPLX1, CTNND1, CTPS1, CTRL, CTU1, CYP19A1, DDI2, DDX21, DLK2, DLX1, DNAJB12, DOK7, DUSP2, DVL1, EEF2KMT, ELF3, ENTR1, EXOSC2, FBXO5, FGF6, FPR1, FST, FZD8, GCNT1, GEMIN4, GIMAP8, GNB1L, GPATCH4, GPRIN1, GRWD1, GTPBP10, HDAC7, HEY1, HIP1R, HOXA10, HOXC8, HPDL, HYAL2, IER5L, ITGA2, ITGA5, IVNS1ABP, JMJD4, KCTD15, KHK, KLF10, LCN1, LTV1, MAT2A, MBLAC2, MDN1, METTL1, MID1IP1, MLH3, MMD, MRM1, NAA15, NBPF9, NET1, NIP7, NOL6, NOL8, NOP16, NPSR1, NR2C1, NSUN5, OR2T2, PAOX, PATE1, PDF, PIGW, PIK3R1, PKP2, PNKD, POLR1C, POLR1G, POLR3H, PPP1R26, PTGER3, PTPN20, PUM3, PYCR3, QKI, RANBP2, RBM12, RCC1, RECQL5, RIGI, RIOK1, RNASE1, RNF213, RUNX2, S1PR4, SACS, SCO2, SERPINA10, SH2D3A, SHISA2, SLC25A19, SLC38A5, SPHK1, SRSF7, ST3GAL1, TAF4B, TIMM8A, TIMP3, TLCD3A, TMEM158, TNFRSF21, TNFRSF9, TP63, TPBG, TRIM27, TRIM65, TRIOBP, TSC22D3, TSEN2, TUBA3D, TWIST2, UFSP1, VDR, WAPL, WDR33, WDR4, WDR74, ZFP36L2, ZHX2, ZIC2, ZMYND19, ZNF443, ZNF529, ZNF696

Column: 41598_2020_59340_MOESM1_ESM.xlsx-Decreased-MCF10A-231-overlap-down
Genes (132): ABHD17C, ADAMTS13, ADORA2B, AGAP1, AKT3, ANGPTL4, ANKLE2, BCOR, BCR, CD83, CHD7, CHST15, CMTM3, CREB5, CTNNB1, CXCL1, CXCL2, CXCL8, DDX31, DEAF1, DHX37, DLC1, DNAJC2, DUSP6, E2F5, EHD1, EHMT1, EIF4E, ELK3, ERF, ERRFI1, EXOSC1, F3, FAM187B, FBLN5, FMNL2, FN1, FOSL1, FOXP1, FZR1, GABPB1, GOLGA7, GPR3, GTPBP3, HDAC7, IER3, IL12A, IL1A, IL1B, IL24, INCENP, IRAK2, ISM1, JAZF1, KCNJ4, KLF11, KLF9, KREMEN2, KRTAP10-10, LIPG, MAFF, MARK2, MBP, MCL1, MEAK7, MLKL, MLPH, NBPF15, NUFIP1, NUP98, OR2A1, OR52E6, OR5AN1, OSBPL6, PHC2, PLAU, PLLP, POLR1B, PPAN-P2RY11, PRDM1, PSMD4, PTGR3, PTGS2, QTRT2, RAPH1, RBM3, RELB, RIOX2, RPS6KA1, RREB1, RUNX1, SERPINE1, SHB, SIGIRR, SLC43A1, SLCO4A1, SMARCC2, SMTN, SOCS6, SOX18, SOX9, SPACA1, SPRY1, SPRY2, SRFBP1, STAMBPL1, TBX6, TFAP2C, TGFBR2, TGIF1, TGIF2, THBD, TNFAIP3, TRAF1, TRIB2, TRIM47, TRMT6, UBQLN3, UTP15, UTS2R, VEGFC, WDR3, WTAP, ZBTB2, ZC3H12C, ZFTRAF1, ZNF121, ZNF574, ZNF598, ZNFX1, ZNHIT2, ZSWIM4

Column: 41598_2020_59340_MOESM1_ESM.xlsx-Induced-10A-231-7_overlap-up
Genes (37): ADGRL2, AKR1C4, AMACR, BRF2, CABYR, CCNG2, CDRT4, CLN5, CSNK1G1, CYTH3, DEDD2, DISP1, DYRK1B, EHHADH, ERMAP, FNIP1, GOLPH3L, GPER1, H2BC11, HSPA4L, IP6K2, KLHL12, KLHL28, MITF, MMAB, NUCKS1, PHLDA3, PIR, RAB33B, RNASEL, SH3BGR, TOR1AIP2, TSC1, ZFYVE26, ZNF20, ZNF627, ZSCAN5A

Column: 41598_2020_59340_MOESM1_ESM.xlsx-Induced-10A-MCF7_overlap-up; 41598_2020_59340_MOESM1_ESM.xlsx-Up-MCF10A-MCF7-MCF10A-MCF7_overlap-up
Genes (91): ABHD3, ACTA2, ALPK1, ANKMY2, APAF1, ATF7IP2, BANP, BLOC1S2, BTG2, CARD8, CASP9, CDKL3, CDKN1A, CLDN15, CSMD3, CSRP2, CTSK, CYFIP2, DCP1A, DDB2, DNAJB6, EPC1, EPHX1, GADD45A, GBP2, GDF15, GPX8, GRHL3, GSDMB, GTF3C3, HBP1, HELQ, HSPE1, HSPH1, LATS2, LIMK2, LRRC37B, MAFG, MDM2, MEF2A, MRFAP1L1, MRPL43, MST1, MVB12B, NFAT5, P4HA2, PANX2, PARVB, PHLDA3, PIDD1, PIGV, PMAIP1, PPM1D, PPP1R15A, PPP4R3A, PRDM1, PRKD2, PRMT2, PSPH, RDH5, RIT1, RRM2B, SESN1, SESN2, SLC5A10, SNX16, SPATA18, SPOCK2, SUSD6, TICAM2, TP53INP1, TPP1, TRIM23, TRIM52, TXNRD1, UBR3, UGT1A6, ULBP2, UNKL, UQCC1, USP12, VN1R2, XPC, YPEL2, YPEL5, ZDHHC1, ZNF211, ZNF23, ZNF346, ZNF654, ZSWIM3

Column: 41598_2020_59340_MOESM1_ESM.xlsx-Induced-231-10A-up
Genes (96): AASDH, ABCB9, ACACB, ACCS, ACYP2, AKR1C2, ALKBH4, ANGPT1, APOLD1, ATP6V1B1, ATP6V1H, BAMBI, BEND6, BMP4, CAT, CBFA2T2, CBLB, CCDC126, CDKN2C, CHST3, CPEB3, CTH, CTSO, DNAJB4, DYNC2LI1, EEIG1, EFNA4, EPB41L5, ERBB3, FBXW10B, FLCN, FZD2, GLS, GPR19, H2AC6, H2BC5, HINT3, HOXC6, HSPB8, IL15, IRF9, KBTBD3, KHDC1, KITLG, LYST, MBNL2, MIA2, NHLRC3, NUDT16, NUPR1, ORMDL3, OSGIN2, PARP16, PDK4, PHYH, PIGO, PIK3C2B, PLEKHF2, RAB30, RAP1GAP, RHPN2, RNASE4, RYBP, SELENBP1, SERPINB7, SLC43A2, SLC44A2, SMN1, SPATA7, SUOX, TATDN3, TBX19, TMEM91, TNFRSF19, TNFSF9, TRAFD1, TRIM16, TRIM38, TRIM45, TRIM68, TRPM4, TYSND1, UAP1L1, UNK, VAMP1, VAMP2, ZBTB20, ZC2HC1C, ZFYVE1, ZKSCAN4, ZNF177, ZNF264, ZNF564, ZNF616, ZNF684, ZSCAN31

Column: 41598_2020_59340_MOESM1_ESM.xlsx-Induced-10A-only-up
Genes (218): ABCC2, ABCG1, ABHD3, ABHD8, ACACB, ACOT1, ACYP2, ADGRG1, ADGRL2, AKR1C3, AMACR, ANKHD1-EIF4EBP3, ANKMY2, APPBP2, ASB6, ATG10, ATP6V1H, BCL6, BLVRB, BRPF3, BTN2A1, C1RL, CAMK2G, CAP2, CASP9, CBFA2T2, CCDC136, CCN1, CDK19, CENATAC, CEP70, CHN1, CHRNB1, CLCN3, CLDN23, CLIC3, CMKLR2, COX19, CPEB3, CPEB4, CSNK1G1, CSRNP2, CYB561D1, CYB5D2, CYP4F11, CYTH2, CYTH3, DCP1A, DDX59, DENND4C, DIDO1, DNAJB2, DNAL4, DSG3, DSTYK, DUSP3, DVL2, EFCAB7, EPS8, ERBB3, FAM131A, FAM8A1, FBXO32, FBXW10B, FBXW7, FGFR1OP2, FNBP1, FTL, FZD2, GABARAPL1, GCNT2, GDF15, GMPR, GPATCH2, H4C14, HBP1, HCFC1R1, HCFC2, HEG1, HMGCL, HOXC13, HRCT1, HSPA2, HSPB1, IFIT1, ING4, INPP5D, IRF7, KIAA0513, KIF1B, KLHL24, KRCC1, KRT8, LCE1B, LCOR, LIME1, LMAN2L, LPAR5, LYST, MBNL2, MBTD1, MC1R, MDM2, MED23, MEF2A, MICB, MITF, MMAB, MST1, MTRF1L, MUC1, N4BP1, NFKBIE, NHLRC3, NKX2-5, NOXO1, NSUN3, NUDT7, NUPR1, NXT2, OLR1, OVGP1, PAN2, PANX2, PAQR7, PARVB, PCNX2, PCYOX1, PDK4, PIK3C2B, PILRB, PKIA, PMAIP1, PPM1D, PPP1R15A, PPP1R3F, PPP2R2C, PREPL, PRMT9, PRRG4, PRSS16, PSMD10, RBM47, RFC3, RFX7, RGL1, RHBDF1, RRAGC, RSPH3, RWDD3, SCAND3, SCARA3, SCG5, SEL1L3, SERPINA5, SERPINB7, SERPINI1, SFXN5, SIPA1L2, SLC22A15, SLC31A2, SMN1, SMPDL3A, SNX29, SPACA6, SPATA7, SPOCK1, SPSB1, STAT2, STK38, STX3, SUOX, SWAP70, SYNJ1, TBC1D20, TENT5A, THAP10, TICAM2, TIRAP, TMPRSS3, TNFRSF10D, TNFSF13B, TPP1, TPST1, TRAFD1, TRIM16, TRIM22, TRIM68, TRIML2, TTC23, TTC32, TULP3, UCN, ULBP2, ULK1, UNK, VAMP1, VAV3, WDR20, YJU2B, YPEL3, YPEL5, ZBTB43, ZC2HC1A, ZC2HC1C, ZCWPW1, ZFAND2A, ZMAT5, ZNF18, ZNF185, ZNF266, ZNF428, ZNF616, ZNF680, ZNF789, ZNF823, ZNF837, ZUP1
